Paper: PMC6629034
Gene lists read by software from the paper's tables and supplementary files (Rummagene). Names were converted to human gene symbols, whatever the organism studied; row order is not kept.

Column: nihms-1528530.nxml--Gene
Caption: mutations in alleles of established medical significance (in ClinVar as Pathogenic or Likely Pathogenic) (**Table 3**)  Biallelic mutations identified in cases and controls previously reported as pathogenic or likely pathogenic in ClinVarFound in 13 casesASS1ATP7Bhet c.4087T>C:p.S1363P(NM_000053.3)B3GALNT2het c.979G>A:p.D327N(NM_152490.4)CA2COQ8AGBE1GLRA1HADHMYO15Ahet c.8183G>A:p.R2728H(NM_016239.3)NAGLUPAHhet c.842C>T:p.P281L(NM_000277.1)POLGUSH2Ahet c.6224G>A:p.W2075X(NM_206933.2)Found in 3 controlsMCCC2AU-16502
Genes (14): COQ8A, HADH, ASS1, CA2, NAGLU, MYO15A, USH2A, PAH, MCCC2, B3GALNT2, GBE1, GLRA1, ATP7B, POLG

Column: NIHMS1528530-supplement-Sup_Tables.xlsx-Supplemental_Table_7-Supplemental_Table_7_Genes_with_biallelic_LOF_mutations_in_ASD_cases
Caption: data from the Autism Sequencing Consortium (ASC)15, representing 2,343 affected and 5,852 unaffected individuals (**Supplementary Table 1**)
Genes (108): CA2, ATP9B, PYROXD2, ULK4, DNAI2, DYDC1, SACK1A, CDHR3, ROGDI, DNAH14, EFCAB13, RPS6KA5, BTAF1, ITGA7, KIDINS220, EML5, ACTG1, FCAMR, ANO7, C10orf53, GCN1, RBBP6, ABHD12B, PARP15, KIF22, ADAM32, ZNF813, KRT36, OR7D2, PCDHA2, LCE2A, CHTF18, RFX5, DCLRE1A, COL15A1, DRD4, SCGB1D1, CXCL9, NSUN2, BMP2K, COL18A1, EFCAB5, BDKRB1, ELOF1, WDR17, PRTFDC1, SLC26A7, CPA4, SLC60A2, RGS11, CRYM, ABCC12, COL19A1, JMJD7-PLA2G4B, PCDHA12, SLC35E3, VPS13C, OGFOD3, NUPR1, SLC1A1, EPX, NCOA7, HRCT1, CDNF, MTMR2, CD36, GSTT1, PAH, GPR151, UBQLNL, BRMS1L, FEV, RHD, HERC6, ITPRIPL1, APIP, GZF1, HYCC1, ASCC3, WRN, LRRIQ1, SLC22A6, LSMEM1, MTNAP1, PRAMEF11, TGM5, SLC66A2, ATP2C2, RARB, MOB1B, RIF1, HOXC5, ABCA9, INCA1, USH2A, FCHSD2, ASPSCR1, PTCHD3, DDHD1, CGN, SSMEM1, OR52K1, MEDAG, KIAA0930, ZNF16, ABCC10, IFITM5, TMEM209

Column: NIHMS1528530-supplement-Sup_Tables.xlsx-Supplemental_Table_9-Supplemental_Table_9_Genes_with_biallelic_LOF_mutations_in_ASD_cases_after_ExAC_filtration; NIHMS1528530-supplement-Sup_Tables.xlsx-Supplemental_Table_10-Unnamed_6
Caption: data from the Autism Sequencing Consortium (ASC)15, representing 2,343 affected and 5,852 unaffected individuals (**Supplementary Table 1**)
Genes (41): SLC35E3, GZF1, NCOA7, DDHD1, FCHSD2, NSUN2, RARB, USH2A, CDHR3, CA2, RFX5, CPA4, COL19A1, MEDAG, DNAI2, ZNF16, ABCC10, BTAF1, KIF22, PAH, EML5, SCGB1D1, GCN1, FEV, CXCL9, BRMS1L, IFITM5, HOXC5, SLC1A1, SLC22A6, CGN, NUPR1, ELOF1, LSMEM1, ITPRIPL1, ROGDI, RIF1, ATP9B, CHTF18, DYDC1, MOB1B

Column: NIHMS1528530-supplement-Sup_Tables.xlsx-Supplemental_Table_11-Supplemental_Table_11_Genes_with_biallelic_NsynD4_mutations_only_in_ASD_cases_after_ExAC_filtration
Caption: data from the Autism Sequencing Consortium (ASC)15, representing 2,343 affected and 5,852 unaffected individuals (**Supplementary Table 1**)
Genes (408): ZNF467, C8B, OR51B4, ATM, TMEM126B, AIFM3, HNF1B, CUL7, MAP3K19, RYR2, TPRN, USP36, BIRC2, MYO10, NCF2, RALGPS1, IFNL2, GZF1, VWA8, CLSTN3, TNR, BUD13, AMPD2, PGAP3, MIDEAS, MGRN1, NPFFR2, SRRM2, CNTN1, SYNRG, RORB, EPRS1, DLX3, NCKIPSD, COL9A3, LSMEM1, NSUN2, COQ8A, CLK2, CYP24A1, NSG2, NUPR1, ROBO2, B4GALNT3, TAB2, EHD4, ACSL6, NEDD4, ADGRG7, MRPL23, PLEKHG4B, MX1, EVL, GALNT1, PLCL1, CETN1, BHMT2, KIF13B, SLC40A1, ABTB3, ZNF687, KATNB1, PPP1R3D, BDP1, MCM8, SLC10A1, MEDAG, ZP4, WDR41, FDXR, OS9, THOC6, TBCK, ZFHX4, STXBP5, PKP3, MANBA, PTPN23, CD74, TOX2, MIPEP, SLC12A4, TOP3B, WIPF1, DNMT3B, PMPCB, ASS1, CHRND, MXD3, PHLPP1, CYP4F11, MAST2, OCM2, LILRB5, DOCK5, CARNS1, PNPLA8, MAP3K7, PCYT1A, NXF1, SLC34A1, SCGB1D1, TNRC6C, HMGN3, PSD3, IREB2, MTERF1, ACTL6B, ACTR6, MYO18A, COIL, RIF1, GABRP, CCDC174, CRAT, USP53, SLC39A4, USP4, CGN, PRKCI, SETX, ITGA9, RELN, DRC7, CHCHD4, COL19A1, NDST2, COL8A1, MINAR1, VCL, SPRY2, CA2, NAGLU, AVIL, UBXN6, SEC16B, CTNS, ZNF438, NRXN2, ROGDI, GIMAP1-GIMAP5, RARB, NCOA7, MMS19, NYAP1, ADH7, ATF7, PLEKHG4, KLHL8, HOXC5, SEMA3C, YAP1, PRKCSH, AMBN, SLC25A23, ANPEP, DNAJC21, ATG7, FIG4, BBS9, ZNF454, VASH1, NOTCH3, PHF10, ABCB10, DYNC2I2, NBEA, PROCR, ELOF1, HDAC7, DNAH17, MRPL39, KYAT3, BRD2, BRMS1L, LRFN3, AFDN, ADAMDEC1, CHRNA10, SRP72, CNNM2, PIAS4, COL11A2, ART1, PRRG2, CARMIL3, GCNT3, TRAK1, PHACTR3, TLCD1, HSPA8, HGD, WWC1, GRB7, NF1, C8orf34, SLC35F5, ENPP5, MYO1B, RHO, TENM3, CTBS, NPBWR1, TBC1D17, ATP9B, TNFAIP2, CHKB, CACNA2D3, ADAMTS3, HERC1, LRPPRC, DYDC1, TRIM46, WDR81, NRP2, BTBD7, ARFGAP3, TRAPPC12, MTR, COQ5, AP3B2, MLH1, BTAF1, SLC8B1, FZD1, GSN, ARAP1, ZEB1, PARN, HLA-DOA, ERCC3, NCAPD2, MPG, KRT10, KNTC1, SLC31A2, COBL, SPATA20, VEPH1, FCHSD2, ITPRIPL1, ACHE, JUP, DNAJC25, STK25, LRP12, ADCY6, NRBP2, EPB41L4A, HADH, POLE, SEZ6, MARF1, NELL1, CXCL9, SLC20A2, CPA4, EML5, PRSS23, CASKIN1, SSTR5, BUB1B, SLC1A1, GAS6, RGS9, PRSS16, GPR158, PDE6C, EPHB6, IMMT, TSPEAR, RHBDF2, SETD9, ADAR, CAMSAP1, ECHDC3, ABCC3, METTL4, RUFY3, MICAL2, CDHR3, GABRR2, EVA1C, SLC5A10, ILF3, MYO5B, LOXL3, SH3PXD2A, TSPYL6, BCR, GLRA1, SDE2, DDHD1, TCIRG1, DDAH1, GAL3ST1, H6PD, ANKLE2, HYCC1, NME4, KRT6B, DDX11, DMXL1, SLC35E3, MARCHF6, REPS1, ALG2, B3GALNT2, GALR3, VPS33A, UNC45B, KMT2A, KIF22, LMF1, ADGRL2, DUSP15, GLT8D1, FAT4, NRSN1, RFX5, SEC23IP, SH2D4B, TP73, TECPR2, DNAI2, RPAP1, CPAMD8, KDM5B, SLC25A12, ZBED4, TTC7B, PDIA4, CCBE1, ZNF408, FGFR2, EVC2, TAF1L, EGFR, MRTFB, RAB11FIP2, GRN, SLC26A7, COASY, OTUD7B, SNX5, CAMKMT, ZNF16, NR2C2, ISM2, MRM2, ERCC2, PLEKHG1, MBD4, PIK3CD, ALDH18A1, PDE4A, PRMT7, IFITM5, POLD2, CACNB2, ARL9, ERN2, PLEKHM3, SORL1, PRPF40A, EFR3A, SRL, OTUD4, MTTP, TTC17, SLC22A6, MEGF10, RUNX1, VPS35L, MOB1B, CHAF1B, HCN3, CENPE, SUPT20H, IFT122, TMEM131, MC3R, RMP64, KIAA1191, FEV, CLSTN2, DOCK4, DOCK8, PEX2, SPATA13, FOXN3, ABCC8, KIAA0586, MRPS22, LPO, HOXC8, AIRE, ATF2, NISCH, FKBP9, PRKCE, PTPN18, AMT, SHPRH, GAN, TK1, EHMT1, HOOK2
